Gene lists read by software from the paper's tables and supplementary files (Rummagene). Names were converted to human gene symbols, whatever the organism studied; row order is not kept.

Genes (44): AKR1B1, CAT, EDN3, EGFR, FAM234A, FGF2, FGFR2, FLT1, FN1, GPX4, GRB7, HAS3, HMMR, HYAL1, HYAL2, ICAM1, ICAM3, IFI6, IFNAR2, IGF1, IGF1R, IGF2, IGF2R, IGFBP7, IRF6, KDR, LGALS1, LGALS7B, LGALS9, MMP14, MMP19, MMP2, MUC1, PTGES2, PTGES3, PTGIS, PTGS1, PTGS2, SLCO2A1, SOD1, SOD2, TIMP2, TIMP3, VIL1
Column: pone.0175954.s002.docx-0-Gene
Caption: an effect of region in the expression pattern of most genes (85.5% [71/83]; Supplemental **S2 Table**)  Summary of regional effects in the transcripts abundance measured by Real Time PCR in the uterotubal junction (UTJ), anterior (IA), medial (IM) and posterior (IP) samples of the ipsilateral uterine horn.(DOCX)  Click here for additional data file

Genes (25): ANPEP, AQP1, AQP4, CLDN10, EED, ESR1, ESR2, GPER1, LTF, MCOLN3, OXTR, PAQR8, PGRMC1, PGRMC2, PIP, RBP4, SCAMP1, SCAMP2, SCAMP3, SLC13A5, SLC1A4, SLC2A1, SLC5A6, SLC7A8, SPP1
Column: pone.0175954.s002.docx-1-ODC1

Genes (83): ACTB, AKR1B1, AKR1C4, AMD1, ANPEP, AQP1, AQP4, CAT, CLDN10, EDN3, EED, EGFR, ESR1, ESR2, FAM234A, FGF2, FGFR2, FLT1, FN1, GAPDH, GPER1, GPX4, GRB7, GRP, HAS3, HMMR, HPGD, HYAL1, HYAL2, ICAM1, ICAM3, IFI6, IFNAR2, IGF1, IGF1R, IGF2, IGF2R, IGFBP7, IRF6, ISG15, ITGAV, ITGB1, KDR, LGALS1, LGALS7B, LGALS9, LTF, MCOLN3, MMP14, MMP19, MMP2, MUC1, MX1, MX2, ODC1, OXTR, PAQR8, PGRMC1, PGRMC2, PIP, PPIA, PTGES, PTGES2, PTGES3, PTGIS, PTGS1, PTGS2, RBP4, SCAMP1, SCAMP2, SCAMP3, SLC13A5, SLC1A4, SLC2A1, SLC5A6, SLC7A8, SLCO2A1, SOD1, SOD2, SPP1, TIMP2, TIMP3, VIL1
Column: pone.0175954.s001.docx-0-Gene_symbol
Caption: function, in addition to endogenous controls (Table 1). Primer details are provided on Supplemental **S1 Table**  Bovine specific oligonucleotide forward and reverse primer sequences (5’-3’) and PCR product length.(DOCX)  Click here for additional data file

Paper: PMC5397052
